Paper: PMC8401495
Source: Rummagene, which extracts columns of genes from supplementary tables. Genes are given as human symbols even where the study used another organism, and not in the table's order.

Column: medicina-57-00824.nxml--Primary_Antibody
Genes (11): ALK, CD34, CD68, FUT4, ITGB3, KIT, MME, MPO, PECAM1, SMN1, TNFRSF8
